Paper: PMC6939447
Gene lists read by software from the paper's tables and supplementary files (Rummagene). Names were converted to human gene symbols, whatever the organism studied; row order is not kept.

Column: NIHMS1545828-supplement-4.xlsx-TableS3_qCLASH_K6-5P_SEED_3UTR-GeneSymbol; NIHMS1545828-supplement-4.xlsx-TableS3_qCLASH_K6-5P_SEED_3UTR-EnsemblID
Caption: direct evidence that miR-K6-5p shares a substantial portion of its binding sites with miR-16 (**Table S3**)
Genes (18): ALDH18A1, APPBP2, BCL2L1, BPNT2, CALM1, CHD2, DICER1, ETFRF1, FNTA, GNAQ, HIPK2, HP1BP3, NCS1, NUCKS1, OSTM1, PDCD4, TRIB1, UBN2
